Paper: PMC11809647
Gene lists read by software from the paper's tables and supplementary files (Rummagene). Names were converted to human gene symbols, whatever the organism studied; row order is not kept.

Column: f1000research-13-167734.nxml-Table_2-Enriched_targets_of_Zingiber_zerumbet
Genes (10): MMP9, TNF, IGF1, HRAS, ESR1, PTGS2, EGFR, AKT1, HSP90AA1, CASP3

Column: f1000research-13-167734.nxml-Table_2-Hub_targets_of_disease
Genes (10): SRC, PPARG, CTNNB1, MAPK1, MAPK14, MTOR, MAPK8, KDR, TGFB1, MMP2

Column: f1000research-13-167734.nxml-Table_2-Unnamed_2
Genes (9): JUN, MDM2, HIF1A, PIK3CA, IGF1R, IL2, ICAM1, ACE, JAK2

Column: f1000research-13-167734.nxml-Table_2-Unnamed_3
Genes (10): MMP2, MAPK3, STAT3, IL2, IL18, FGF2, IL10, CSF2, MMP9, SRC

Column: f1000research-13-167734.nxml-Table_2-Unnamed_4
Genes (10): TGFB1, VEGFA, TNF, IL6, IL4, JUN, CCL4, IL17A, TP53, SMAD3

Column: f1000research-13-167734.nxml-Table_2-Unnamed_5
Genes (10): FN1, CXCL8, IL1B, CTNNB1, AKT1, CAV1, RHOA, CD44, TLR4, EGFR
